Source: Rummagene, which extracts columns of genes from supplementary tables. Genes are given as human symbols even where the study used another organism, and not in the table's order.

Genes (32): ACTL6A, ACTL6B, ARID2, BCL7A, BCL7B, BCL7C, BICRA, BRD7, BRD9, DDX17, DDX3X, DDX5, DPF1, DPF2, DPF3, MYBBP1A, NONO, NUMA1, PHF10, RBM14, SFPQ, SMARCA4, SMARCB1, SMARCC1, SMARCC2, SMARCD1, SMARCD2, SMARCD3, SMARCE1, SRRM2, SS18, SSX1
Column: pone.0033834.s002.xls-Affydata-SWI_subunits
Caption: abundance was estimated from probe set fluorescence signal intensities, as recommended by Affymetrix (see **Data S2**)  Quadruplate polyA mRNA expression profile of Hek293 cells determined with the Affymetrix human exon array 1.0 ST platform.(XLS)  Click here for additional data file

Paper: PMC3307773
